Paper: PMC13791860
Gene lists read by software from the paper's tables and supplementary files (Rummagene). Names were converted to human gene symbols, whatever the organism studied; row order is not kept.

Column: 12935_2026_4456_MOESM2_ESM.xlsx-S4-Gene
Genes (64): CDA, RALGPS2, EFNA5, WNT7A, HDC, LTC4S, TGM5, RGS13, MS4A1, IL1A, MEP1A, CD68, CTSG, PPFIBP1, FCN1, ARRB1, KIR2DL1, GNG7, IRF8, DPEP2, CCL20, GPR65, P2RX1, HPGDS, GPR19, ORC1, HSPA6, PIK3IP1, CD70, KYNU, ADRB2, TYR, CD37, CR2, CRTAM, CD160, SLC12A8, FCRL2, CD19, CMKLR2, P2RY14, CYP27A1, DAPK2, CDC25A, BLK, LST1, TNFRSF17, SKA1, DSC1, KCNA3, CCL14, CD79A, SPIB, CPA3, MS4A2, PAQR5, IL5RA, CD69, RASGRP2, HOXA1, TNFRSF11A, BARX2, CD27, HAL

Column: 12935_2026_4456_MOESM2_ESM.xlsx-S5-Gene; 12935_2026_4456_MOESM2_ESM.xlsx-S8-Original_13-gene
Genes (13): HOXA1, GNG7, HPGDS, DPEP2, PPFIBP1, KYNU, WNT7A, CCL20, P2RX1, CDC25A, SKA1, MS4A1, CMKLR2

Column: 12935_2026_4456_MOESM2_ESM.xlsx-S8-All-64_LASSO-Cox
Genes (26): SKA1, MS4A1, HSPA6, GNG7, CYP27A1, KYNU, HAL, KIR2DL1, CCL20, CD70, DAPK2, CD160, TYR, PAQR5, CD69, CMKLR2, GPR65, MEP1A, EFNA5, WNT7A, CD68, HPGDS, HOXA1, TNFRSF11A, BARX2, DSC1

Column: 12935_2026_4456_MOESM2_ESM.xlsx-S8-RF-ranked_LASSO-Cox
Genes (15): BARX2, CD70, KYNU, WNT7A, IL1A, MEP1A, CD160, SKA1, CMKLR2, P2RX1, CDC25A, P2RY14, GNG7, EFNA5, HAL

Column: 12935_2026_4456_MOESM2_ESM.xlsx-S8-SVM-RFE
Genes (16): P2RX1, SPIB, MS4A2, CD68, IRF8, CD37, TNFRSF17, CRTAM, TNFRSF11A, GNG7, CDC25A, HPGDS, CPA3, CD70, KYNU, PAQR5

Column: 12935_2026_4456_MOESM2_ESM.xlsx-S8-RSF_top_20
Genes (20): RGS13, DAPK2, CMKLR2, HAL, GNG7, P2RY14, DSC1, WNT7A, KYNU, TYR, RALGPS2, EFNA5, DPEP2, MS4A1, IRF8, TNFRSF11A, PPFIBP1, CCL20, SKA1, TGM5
